Paper: PMC12643838
Source: Rummagene, which extracts columns of genes from supplementary tables. Genes are given as human symbols even where the study used another organism, and not in the table's order.

Column: JCTH-13-0935-s003.docx-0-Gene
Genes (11): CCL13 GAPDH IL10 IL1RN IL2 KLF4 LAMP1 NANOG NCR3 POU5F1 SOX2
